Paper: PMC8338777
Gene lists read by software from the paper's tables and supplementary files (Rummagene). Names were converted to human gene symbols, whatever the organism studied; row order is not kept.

Column: NIHMS1697078-supplement-Table_S6.xlsx-Sheet1-protein
Caption: markers were significantly different between groups by one-way ANOVA (Fig. 2 B and C, **Table S6**)
Genes (16): DLG3, SHANK1, NLGN2, SNAP25, SYT1, SLC17A6, NRXN3, STX1B, SYN1, HOMER2, SYP, DLG2, STX1A, DLG4, EPHB1, SYN2

Column: NIHMS1697078-supplement-Table_S9.xlsx-Table_S9B_DEMvN_genelist-gene
Caption: Normal group, there were 190 significantly associated protein category terms (FDR q-value < 0.05, **Table S9A**)
Genes (890): UQCRC1, LRPPRC, NDUFS7, NDUFA8, RPL36, MRPL46, AGPS, COX6B1, KCNA2, IQGAP2, RDH13, PFKFB2, NECTIN1, CDH9, AAAS, AKR1C2, PGAM1, HSPB1, CACNA1A, PEA15, PRMT5, STIM1, CADM3, SLC25A5, RAP1A, CLTA, GABRG2, HSPA9, PSMB3, SLC24A2, CUL1, NDUFA13, NRXN3, NDUFAF6, MIF, PDHA1, FSCN1, GNA11, DLGAP1, FTH1, DLST, COX4I1, KCNMA1, APOOL, IQCB1, CLTC, WASL, HSPA1A, GNG7, WASF2, TNPO1, DTNBP1, PSMA7, DNAJC11, PICK1, SLC27A1, LCMT1, PLCD3, KCNQ2, SF1, ELMO1, STXBP2, ENO3, UQCRFS1, ABCD3, CNDP2, MT-ND3, SLC25A18, PLCG1, PSMD7, YWHAB, NDUFA12, PSMB4, EIF2S1, GARS1, NDUFB4, GMPS, PFN1, GPRIN1, NDUFA6, PPME1, SLC1A3, SYT12, ATP1A3, GABRA1, COPS4, PDCD6IP, GNA14, IL1RAPL1, NUDT21, ME3, DHX15, NLGN2, ATP5F1E, NMT1, LAMP2, ATP6V1G2, HPRT1, PAK3, ACIN1, ADK, COTL1, ABHD14B, OCRL, EIF3I, PLCD1, EIF3E, CAMK1, PHB1, SLC30A1, RPS21, SYT1, CUL4B, IMPA1, UBA6, NUDT9, TOMM20, TMPO, SMG5, TXN, AK1, CTNND1, HIP1, GABRA4, GPC5, MAPT, PACSIN3, ALAD, PSMC4, APAF1, SF3B3, GSPT1, CDH10, PRKCD, ACAD9, DLG3, LTA4H, DDX39A, GNG3, TMEM11, PSMC3, ADCY3, LCP1, SNX3, NDUFB11, DNAJC5, NCKAP1, PYGB, NDUFA3, FMNL3, CAPN2, SUGT1, SLC12A5, DIAPH1, MICOS10, MYL6, RAPGEF3, TOMM40, GMPR, USP9X, MRPL17, ABCC1, ITGAX, RAC1, MYH9, SMC2, PTPN11, CAD, PFKM, RBBP4, CRKL, RDH11, AIP, SIPA1L1, U2AF2, LRRC7, PAICS, GRIN1, NDUFB8, SUCLA2, SERPINB6, CAND1, GNG13, OSBPL1A, DPYSL2, MRPS22, SAMM50, RPS6KA2, NQO1, SH3GL2, UBE2O, PPP3CC, IMMT, AKR7A2, SULT4A1, SCARB2, EIF2S3, ADCY5, PSMB7, TIMM44, GSTO1, TCEA1, CSTB, ATP2B1, ATIC, RPS29, PGAM2, SUMO3, HUWE1, TUBB2B, RPS15, CDH11, MARS1, SLC9A1, HMGB1, MLYCD, ABHD17B, PGM2, NDUFA10, UBA1, HDAC11, TUBA8, SLC38A3, AHCY, PLCB1, FKBP4, GABRB3, EIF3D, HCN1, SSBP1, DHX36, PAIP1, SPAST, REPS2, ABCA3, GABBR1, NT5C2, CACNG2, SFN, CACNG3, ATP5F1A, PFKL, LRFN4, COPS6, CAMKK2, CAPNS1, MRPS18B, RGS20, SLC20A2, PRDX6, PSMA1, NDUFA7, AHCYL1, UBE2K, TARS1, SLC6A1, ATP6AP2, RAP1B, CHCHD3, AGL, CS, CPNE3, OSBP, SPTA1, GGA3, PPA1, ATP1B1, KARS1, TCP1, CDH2, PSMD3, ATP6V1A, STX4, GNG4, ETFDH, CAMK2G, SYN3, ENTPD1, CPNE1, TRIM2, CAMK2A, TSFM, TUBA4A, LRRTM3, NDUFC2, OTUD7B, MAPK1, SDK2, TLN1, CUL4A, VAT1, CACNA2D2, ATP6V1E1, GBE1, ACAT2, CAST, UQCR10, RAE1, UBE2M, CHMP7, KCNB1, H1-4, PKN1, UBE2L3, NDUFS4, PEX14, LSM4, GLS2, RIMS1, NRAS, SLC25A13, HSPH1, ACTR3, ATP6V0A1, TIMM13, VARS1, PIK3CB, SF3B1, NRXN2, SCP2, TBC1D8B, SLC25A22, SARS1, PFDN5, ACTR2, SLC30A3, TP53BP1, UBE3C, FBXL18, PAFAH1B3, VAPA, EGLN1, OTUB1, RBBP7, HARS1, PPM1E, MAT2B, APBA2, LRFN3, YWHAZ, HOMER1, ATP1A1, GART, APP, SLC25A6, MDH2, CACNA2D1, EIF4G2, ACTR1A, NDUFB6, COPS7B, VCAN, EPB41L3, YES1, ATP6V1B2, MRPS25, CARS1, SLC27A4, COPS8, ACTR10, NDUFS2, SLITRK5, ARRB1, PKN2, BRK1, MSN, DNAJC19, DLGAP2, NLGN3, UGP2, ACSS1, PGLS, MAGOH, FLNA, ATP6V1F, PSMB6, GAK, H1-2, COX7C, ENO2, KCNAB1, MPO, STAM, RTRAF, PRKCE, EIF3C, BSG, SIRT2, TIMM9, COX7A2L, AMPD2, MRPL23, DNM1L, MT-ATP8, HMGA1, UBA3, HSPA1L, VPS35L, GDAP1, PHB2, RANGAP1, GAD2, MAP2K2, DLGAP3, ATP5PB, TUFM, COPS7A, NPEPPS, PSAP, NOS1, GAPDH, LAMC1, LAMA5, GSTP1, BPNT1, ENTPD2, MT-CO2, CPLX1, LRFN1, UNC13B, PDHX, MAP3K5, HNRNPDL, SCN9A, RTCB, MTX1, NDUFA9, GPS1, TFB1M, CAP1, ITGB1, CACNB2, GLRX, APOO, SLC4A4, SURF4, UBE2N, NDUFV3, C4B, EPN2, NCAM1, LRRTM4, IDH2, PSMD10, RPL27, RPL15, NT5C, RANBP1, ACTL6B, CYFIP1, FIS1, COPS3, LRRC4B, FRMPD3, POLRMT, RPL35, CDC50A, PSMA3, GEMIN5, MRPL38, PPFIA1, GRIN2A, PANX2, NDUFB3, ROCK1, CHCHD2, CSNK1D, PGK1, UQCRC2, ACOX1, ATP5F1D, ATAD1, ATP5F1C, MCU, PFDN6, FBXO2, TPI1, CUL5, STXBP1, ROCK2, RPL27A, SCN1A, NDUFV2, CYC1, ADCY6, GSTA4, PDP1, CLDN12, HCN2, CPPED1, TIMM22, SNAP23, NDUFB9, RAB6B, PDK2, ATP5MF, SHANK2, DLG4, RALA, GSTM1, USO1, STOML2, RARS1, DCTN1, CAT, COX5B, NDUFB5, HERC2, CAMK4, FKBP1A, INPP1, SYNJ1, PDHB, CNOT1, GNAZ, SNRPB, ESD, CACNG7, AKT3, PSMA6, AFG3L2, ADSS1, PNP, PTPRS, PRKACA, PRPS1L1, GSTK1, PMPCB, SET, VDAC2, ADSS2, SMG1, RYR2, MAPK3, FABP7, LAMP1, CADM2, NDUFAB1, SPTAN1, GRIA3, LNPEP, CAMK2B, ITGA2, SNX2, TRAP1, CHMP3, CLTB, PSMC2, ACTN2, UQCRB, USP14, LAMTOR1, DLAT, EIF4A1, PFN2, PGP, AGRN, RAB3A, ATP2B2, NDUFS1, ACTR1B, RAC3, NTRK3, MAOB, DAPK3, AP3S1, FMNL2, ATP5MG, PSMB5, YARS1, SNAPIN, CRYL1, CYCS, EIF3A, SLC2A3, ACOT8, COXFA4, SDHA, BCS1L, FASN, AMPH, L2HGDH, RDX, HBB, HSBP1, CCT2, GSTM2, SH3GL1, APPL1, ARHGEF7, YWHAE, PSMB1, AKR1A1, NDUFA11, NCKAP1L, UCHL1, KHSRP, GDI2, GNAI2, SNAP25, GRIA2, DTYMK, NDUFS5, PRKCG, HARS2, SMS, GNAQ, MICU1, BLMH, FNBP1, PTPRD, ENO1, GRIA4, DCTN4, DCUN1D1, NDUFS3, NUDC, USP15, GABBR2, RPS27A, AP2A1, SLC3A2, CLIP1, ATP6V1H, NCOR2, HNRNPF, PADI2, IDH1, GSN, RPS6KA1, SLC25A10, MET, NDUFS6, MRPS31, STX1A, BEGAIN, CTNNB1, UFD1, YWHAQ, CACNG8, MGRN1, KPNA3, PLEC, UFL1, ATP1A2, NDUFA2, HNRNPUL1, SORT1, TIMM50, SOS1, GABRA5, KTN1, IQGAP1, STUB1, CDH12, SLC4A7, ANXA1, SOD1, KIF5B, SDHB, CDH8, GNAL, CHMP5, ISYNA1, PDK3, ADAM10, SLC13A5, IDE, GABRB2, PPP2CB, PSMC6, MAP2K3, PPFIA3, GNA12, NDUFS8, COX6C, UQCRQ, TOLLIP, GRB2, PPFIA2, CUL2, EIF4A3, EEF2, DCTN3, ETF1, EPS15, HOMER2, YWHAH, SHTN1, PTGES3, FAHD1, TIMM23, SNAP91, GPI, DYNC1I2, TXNDC5, IDH3B, PTCD3, COPS2, DCTN2, SHANK1, KGD4, GNAI1, DOCK1, USP7, VBP1, NDUFB1, VCP, UBL4A, DAP3, PGM1, PTEN, UCHL3, CCT8, LAMB2, RAB6A, DOCK2, G6PD, KPNB1, PTPRF, SLC25A12, ARRB2, SH3GL3, ENAH, CRK, MAPRE1, VAMP2, TSPAN7, GNB2, UBR2, ALDH1A1, SNRPD3, SLC25A27, ADH5, PSMD12, CLU, SOD2, CAMK2D, PRMT1, NNT, SLITRK4, PACSIN2, HSD17B11, COPS5, TFAM, CACNA1C, DBNL, EIF2S2, GPC4, PAK2, ATP11A, MRPS23, PLCG2, TRAPPC1, SLC1A2, COX5A, ARL2, B3GAT3, ADCY8, NARS1, CHCHD4, GABRA2, PSME1, RANBP2, ECI2, VAV2, CDH4, DHCR7, C3, RAN, PLCB4, PEBP1, CTNNA1, PGD, RAP1GAP2, HMGCL, ITPR1, CAPN1, FDPS, TALDO1, WASF1, MPC1, PAFAH1B2, EIF3B, ATP1B2, TKT, ATP2A2, CCP110, ADPRS, CHCHD6, GALK1, GNPDA2, ATP5F1B, CCT7, GNB5, ALDH5A1, NDUFA5, TRADD, SLC4A10, TOM1, NCALD, GRIN2B, KCNH1, SUCLG1, NPLOC4, FABP5, HSP90AA1, PTPN23, ECH1, POGLUT1, PMPCA, EIF4A2, ABCC8, YME1L1, EZR, THOP1, ADCY1, MRPL39, UBR1, NUB1, VDAC1, TUBB4B, AKR1B1, SLC29A1, VDAC3, SORD, SLC24A4, TXNRD1, EMD, PSMA2, HSPA2, TOMM70, DARS1, PRDX1, TJP2, SCN2A, MAOA, ABI1, GABRB1, GNG2, RAB4B, OSTF1, MRPS34, ADCY2, MTX2, GNA13, RTN3, SLC7A8, CD59, KCNC2, HGS, NUDT3, AP2S1, TUBB6, CFL1, NDUFV1, ITGAV, EPN1, ACLY, CCT5, HNRNPK, GAD1, ATP8A1, BACE1, PAFAH1B1, SLC32A1, FKBP1B, PSMD9, PPIA, RNF213, RBX1, ILF2, RPS4X, AP1M1, CUL3, SYNJ2, GRIK5, LETM1, SLC4A8, DAPK1, NDUFAF4, CPT1A, UPF1, SLC16A7, MAP2K1, NDUFB7, CBR3, ADD1, MICU3, PRPF40A

Column: NIHMS1697078-supplement-Table_S9.xlsx-Table_S9D_FRLvN_genelist-gene
Caption: Normal group, there were 190 significantly associated protein category terms (FDR q-value < 0.05, **Table S9A**)
Genes (344): PPP2CA, CUL4A, CTBP1, SUMO3, USP9X, AK1, SF3B3, MAPK1, CD59, RPS15, SDHA, SURF4, HRAS, SAE1, PGLS, CAV1, SLC25A1, NUDT21, PRMT5, GNA11, CSTB, EIF2AK2, DHX9, CRYM, RPS20, EIF2S2, PAICS, SF3B1, CHDH, SKP1, ITPR2, MARS1, RUVBL1, AKAP5, EEF1G, RAP1A, MAP3K7, CAPN1, RPL27A, PPP2R1B, TPR, CPNE3, HCFC1, CAD, RPL18, DGUOK, RANGAP1, GLUL, ARRB2, ACAA1, LNPEP, PGM1, AHCY, CA1, DYNLL1, PSMA4, RBBP4, CTNND1, ALAD, DAPK1, PPP2R1A, STX4, DDX17, NDUFS3, RBMX, PSMD9, FABP7, UBE2K, PPIA, SORD, CRYL1, CDH2, COTL1, ADSS2, DYNLL2, ABHD14B, RPL7, HNRNPR, MIF, H1-4, RAP1B, LAMTOR1, NT5M, PRKDC, BCAT1, RPN2, CLDN12, FABP5, GDI2, PRKCA, CDH8, SET, ENO3, HNRNPC, ATP6AP2, MAPK3, RPL15, MAPT, AMPD2, GART, NDUFC2, PLXND1, MT-ND3, GOT1, MPST, RAB4B, SMARCA5, PPP2R5A, COX5B, PSMD7, NDUFA5, DDX5, ITGAX, CFL1, PRDX4, ADPRS, SF1, CDH9, ADK, EDC4, PSMA1, HSPB1, CTNNB1, FRMPD3, XRCC6, PGP, STIM1, PCK2, RPL28, SMS, TP53BP1, RPL35, PTGES3, HNRNPK, MAOB, NDUFAF6, EGFR, RPL12, NDUFS1, SMG5, DTYMK, SRSF7, POGLUT1, PSMA6, DDB1, PGK1, COX7A2L, GNA14, PIP4K2B, RAB10, SMC3, RPL6, MT-CO2, MAOA, ADAM10, PLCG2, ACAN, RBBP7, EIF2S3, ALDH9A1, NDUFB8, NDUFA11, NPM1, GNB3, UGP2, HMGB2, RPS4X, UBE2L3, ARL8A, ABCD3, SLC25A10, TST, GNA12, CPPED1, AKR1B1, PPP2R5E, U2AF1, DBNL, ACAT1, RPS29, GRHPR, PTPRN2, CYLD, SFN, PSMB2, CAP1, EIF4E, PSMD1, RPL35A, HNRNPF, ERLIN1, UBA1, PSMC3, CYP46A1, SERPINB6, SRSF3, PHGDH, COPS7B, UFD1, RALA, NDUFS6, SMG1, RPL10, GGCT, SLC6A7, GMPR, GSTP1, STOM, TXN, PSAP, RPL21, DHX15, TXNRD1, GNB4, GSN, RTRAF, GCN1, TPI1, UCHL3, PGM2, NECTIN1, HNRNPA3, CADM3, ADSS1, KHSRP, RPL8, PGAM2, MT-CO3, HNRNPD, MPO, NDUFS7, BAD, RANBP2, GPC4, RHOT1, ALDOA, TMT1A, EEF1A2, PPP2R5B, SSR1, USP15, RAB5B, HMGB1, ABCC1, CDH11, ABCB9, ADH5, PSME1, COX7C, PABPC1, RHOF, PFKFB2, NPLOC4, PSMB4, NDUFA6, PFKM, PSMB6, RAC1, RPL5, PRPF8, VPS35L, PPP3CC, RPS21, ALDH2, RPL36A, LTA4H, ATP11A, TOP2B, NDUFB6, RPS27A, PNP, GCLM, CSK, HPRT1, COPS8, LAMP1, ALDH4A1, SLC2A1, PSMB7, NUCLEOLIN, COX5A, SLC44A2, ACIN1, RPP14, TKT, UQCRC1, PIP4P1, IDH1, AIMP2, GAPDH, GPC5, DDOST, RHEB, PSMD10, CBR3, ERLIN2, LRPPRC, NDUFB1, SNX3, RPL19, NDUFB9, TALDO1, NDUFV1, SRSF1, CDH12, ENO2, GSK3B, SEC22B, UQCRFS1, DIAPH1, HNRNPL, CDH4, ACTB, HDAC11, ESD, PSMA2, RPL13A, PAK3, RPL7A, ASRGL1, PIP4K2C, AKR7A2, RAB14, RPSA, NDUFAB1, MSN, RBX1, AIP, QDPR, MIB2, PFKL, HBB, PRKAB2, PARK7, ETFDH, UBE2N, PRPF40A, H1-2, RPL31, GNAQ, PDXK, GPI, PARP1, RPS18

Column: NIHMS1697078-supplement-Table_S9.xlsx-Table_S9F_RESvDEM_genelist-gene
Caption: Normal group, there were 190 significantly associated protein category terms (FDR q-value < 0.05, **Table S9A**)
Genes (485): TSPAN7, PDCD6IP, DLGAP1, COPS7A, UBR2, SNAP23, MRPS25, GNG4, CAPZA1, PTK2, RBBP4, COPS2, ADCY1, SOD1, PGP, DLGAP3, NDUFB7, CA1, CPNE3, CDC42, PSMA3, NDUFA12, CAD, RANGAP1, GMPR, CSNK1D, HCN2, VCP, PPIA, FYB1, ACLY, STXBP1, LRRC4B, APPL1, PPME1, PAK2, YWHAG, AAAS, CLU, NT5C, PICK1, NDUFB8, SNAP91, KCNA4, GART, NDUFS6, KIF5B, MRPS22, NDUFS8, PGK1, CCT8, GLS2, NDUFAF6, EPN1, EPS15, UBE2M, PGLS, PAG1, TPI1, CS, SDHA, TXNRD1, LAMTOR1, MDH1, GRM5, PYGB, ROCK1, SYT1, SUMO3, ADCY2, PSMA6, LRRC7, NDUFB5, GPS1, PSMC6, ACTR1A, TRIM37, SPTAN1, PAFAH1B1, CACNA2D2, MRPS18B, RPS6KA2, GAD2, LAMA5, CRYL1, NRAS, PFN1, RAB37, TJP1, CP, CACNA1A, GAPDH, VAV2, GSTM5, SVIP, CHMP3, UCHL1, GPC6, ITPA, DCUN1D1, GABRA1, DOCK1, DLG4, FBXO31, GAK, MT-CO2, B3GAT3, MAPK1, NMT2, GABRB3, PSMC4, AK1, CDC50A, KCNB1, ATP6V1C1, AKR1A1, NTRK3, MAP2K3, PSIP1, BCAN, CUL3, GRB2, FTH1, SDHB, SHTN1, ADCYAP1R1, GRIA4, MRPS34, PNP, PAK3, YWHAE, HEBP1, PGM1, NLGN3, IDH1, SLC25A27, GNB2, HBB, FSCN1, LRFN4, GABRB1, MRPL39, PPP2R1A, RPS27A, NDUFS1, PGAM2, PSMB7, RANBP2, MAP2K2, GLRX, NDUFC2, CAND1, NCKAP1, PTPN11, DLGAP4, ALAD, PPP6C, UBE2K, IL1RAPL1, CTSZ, HSPA1A, GNAI1, MAT2B, IDH3B, AIP, RPS6KA1, MAPRE1, NEFL, EIF4G1, KCNH1, PRKCG, HSP90AA1, NDUFV1, HSPA2, CAMKK2, THOP1, CAMK4, SUGT1, GSTP1, PPP3CA, SH3GL2, PPFIA2, CACNG3, NUB1, GSTO1, ENO3, UBE2O, SYN3, SLC12A6, BEGAIN, YES1, ABCC1, KCNAB2, BRK1, ACAD9, CNDP2, PACSIN2, LRPPRC, CAMK2B, PRPS1L1, NDUFB3, UBE2I, CUL1, TCP1, PGM2L1, PPP3CC, NDUFA13, PPM1E, ADCY8, ADRA2A, RNF14, SERPINB6, BANF1, EEA1, ARPC1A, HCN1, COX6A1, CHMP6, ACTR1B, NDUFA2, DLAT, EPB41L3, AP2A2, KCNMA1, GABRG2, NDUFA7, SORD, NPEPPS, CHMP7, NDUFB9, ATOX1, NCKAP1L, AKR7A2, PDHA1, LTA4H, CHRM3, RAC3, PPP2R5A, VAT1, GABRA2, PSMB1, VAMP2, UBA1, FGA, CACNB3, TFRC, MAPT, PSMD12, DAPK3, PLD3, PFKM, KLC1, ATP5F1D, TRAP1, ABCC8, GAD1, GDA, TUBB2A, AGFG1, NDUFB4, TP53BP1, RALB, KCNQ3, GABRA5, PSME1, NDUFS5, SLC22A17, TKT, CCK, EPN2, L2HGDH, YWHAH, AGL, NT5C2, ADH5, AKR1B1, SLC1A3, PRKAR2B, CPPED1, PGD, PSMB6, PPP3R1, COTL1, CUL5, CAPN1, GNAL, SYT12, PSMB3, SLC17A8, MAP2K7, C3, RIMS1, OSTF1, MPC2, PRKCQ, ESD, GSN, UGP2, GRIA2, UNC13B, IDH2, WASF2, GRIA3, CFL1, LRRTM1, RBX1, ENAH, GSTA4, NCALD, BLMH, CSTB, GOLGA2, KIDINS220, DBNL, ALDH5A1, UQCRQ, BSG, ALDH1B1, NDUFA10, L1CAM, DNM1L, PDK2, KCNAB1, CLTA, CLTC, TOLLIP, CLIP1, ATP6V1D, ACTN2, LRRTM3, NUP188, ALDOC, DCXR, CTTN, FBXO2, PPP2CA, SNAP25, WASL, ITGB1, MSN, SCAMP1, REPS2, PGM2, PDK3, ENO1, GABBR1, DCTN5, USP7, IQGAP1, MRPL46, CBR3, SHARPIN, STAM, PDAP1, AMPH, ADCY3, APAF1, PABPC1, UBE2V1, GOT1, RNF213, GNG7, DCTN3, GABBR2, CACNB2, ACTL6B, NDUFA3, CRK, ACO1, MRPS31, DOCK2, FBXL15, GNG3, LCMT1, MPC1, COPS7B, COPS3, SYNJ1, TUBGCP2, GPC5, MT-ND5, CHMP5, TALDO1, NDUFS3, PRDX6, DPYSL2, SHANK2, UQCRFS1, ETFDH, PDYN, GRIK3, ATP5MG, USP15, RBBP7, C4B, NNT, UBA3, MRPL23, ACTR10, GNAI2, GRIN2B, GPC4, TCEA1, RAP1A, HNRNPDL, GNPDA2, TUBA8, TUFM, NDUFA9, FNBP1, NDUFS4, VPS35, SULT4A1, KHSRP, PIK3CB, RAB1A, SLITRK5, DAP3, SPAST, PAICS, ELMO1, UBR1, TOM1, COX5A, PANX2, NDUFS2, DNM1, SH3GL3, PSMA2, CCT2, RAB3A, AMPD2, STXBP2, HCFC1, COX7C, SMC2, PSMB5, OCRL, PDHB, RAB4B, PLCG1, NDUFV2, MRPL38, GRIN2A, CTPS1, NDUFA11, PRKACA, CLTB, NDUFV3, HOMER3, CUL4B, HOMER1, TJP2, PSMB4, GSTM2, GABRB2, NUDT9, FAHD1, CAMK1, HTR1A, PSMA1, HGS, GPI, SH3GL1, ARRB1, HERC2, CPNE1, DCTN2, CAP1, RAB6A, CYCS, CRKL, PTCD3, UQCRC1, NMT1, CUL4A, TUBB6, EIF2S2, ACIN1, AKAP5, SIPA1L1, PSMD3, HS2ST1, ACTR3, UBE2L3

Column: NIHMS1697078-supplement-Table_S8.xlsx-Sheet1-GeneName
Caption: while 71 were significantly decreased (summary Table 2, Table S7 for all protein data, **Table S8**)
Genes (217): SLC4A8, LGI2, MTX3, C4B, EIF4G1, UBA1, ASTN1, NEO1, SYT12, ADGRB1, EXOC3, LASP1, AMPD2, RBBP4, RAB3B, PSMC4, CPSF6, DPM1, CADM3, CSRP1, NHERF1, GK, SRPRA, ATP1B1, RIMS2, NAPG, ESYT2, ADCY1, ACTN1, GSTO1, CAMKK2, MTFP1, CHL1, SNX6, HSPE1, RANGAP1, VPS9D1, WDFY3, OLFM3, ARHGAP5, TIMM23, KIAA1549, ARC, DCLK1, SHANK2, ADD1, VAMP3, EFHD2, GPRIN1, AHCYL2, SLC4A10, APOL2, PLXNA1, PSAT1, WNK2, AKAP5, SORBS1, CAPN2, GRAMD4, DLGAP4, LMO7, VPS39, CASKIN1, RIMBP2, ANXA7, CALM2, TRIP12, CTNND1, ANXA6, SIPA1L1, OLFM2, SHANK3, REPS2, LPCAT4, HTRA1, PTPRF, GPR158, AGRN, NDUFB3, LNPEP, PDE4A, MAP4, IL1RAPL1, TMED10, FABP7, KIAA1549L, PDHA1, NNT, PPP1R21, SHISA9, RNF213, PLCD1, GSK3B, PDZRN3, S100A13, ATP11A, ITSN1, CCK, PLEKHA6, GNB4, DSTN, CAPNS1, ATP8A1, AGPAT1, TKT, NEGR1, ATP1A3, ABL2, DOCK3, DLG2, NF1, CPNE3, MACROD1, BSN, DHX15, LRFN4, GNAZ, RPH3A, CD109, ASPH, ATP5F1B, FHL1, HDGF, CAMK4, PAFAH1B3, PLCL2, ACTN2, NPEPPS, TRIM36, CDC42EP4, CBARP, NOMO1, NEBL, CTTN, SUB1, PITPNM3, STK32C, SLC25A6, LINGO1, MAST3, SYNPO, PPP2R5C, RIMS1, GNG2, ELFN1, DGKZ, PRMT8, MTX2, CPNE8, TENM4, PTK2B, PALM, ATP2A2, LAP3, VGF, TP53BP1, GAP43, NBAS, AGAP2, KCTD8, AFDN, CEP170B, SYNGAP1, PSMD7, PRRT2, GRM8, SORBS2, GART, RASAL2, ANXA4, LTA4H, CSMD3, FN3KRP, MAP2, PSMD8, SNCA, CANX, PHYHIP, USP9X, DENND1A, REEP2, ACLY, PDK3, LCP1, ZDHHC5, ADGRB2, NRN1, CAPG, INPPL1, UCHL1, KALRN, DGKG, OLFM1, SUMO3, RGS12, CFL1, SEC24C, SYT7, PPIA, PTGFRN, APP, GLUD1, PPP1R12A, PDIA6, PREX2, MAP4K3, LIMK1, DBN1, BRSK1, HSPB1, SEMA7A, MARK1, ARHGEF2, OSTF1, SCG2, KCNAB1, DGUOK
